Paper: PMC3287176
Source: Rummagene, which extracts columns of genes from supplementary tables. Genes are given as human symbols even where the study used another organism, and not in the table's order.

Column: supp_gkr802_nar-01353-x-2011-File011.xls-Raw_data-Unnamed_15
Caption: Supplementary Data
Genes (19): BRF1, BTAF1, TAF1, TAF10, TAF11, TAF12, TAF13, TAF1A, TAF1B, TAF1C, TAF2, TAF3, TAF4, TAF4B, TAF5, TAF6, TAF7, TAF9, TAF9B
